Paper: PMC6281425
Gene lists read by software from the paper's tables and supplementary files (Rummagene). Names were converted to human gene symbols, whatever the organism studied; row order is not kept.

Column: oncotarget-09-36110-s002.xlsx-DEG_UP-Unnamed_1
Caption: cells compared to the control cells. We obtained 731 upregulated and 577 downregulated DEGs (**Supplementary Table 1**)
Genes (625): ABCA5, ABCA6, ABCB1, ABCG2, ABI3BP, ABRACL, ACKR3, ACTA2, ACVRL1, ADAM23, ADAMTS1, ADAMTS6, ADCY4, ADGRG6, ADGRL2, ADGRL4, AKAP12, ALDH1A1, ALX1, ANGPT2, ANKRD50, ANKRD55, ANO2, ANO4, ANO6, ANPEP, APH1B, APP, ARHGAP24, ARHGAP28, ARHGAP31, ARHGDIB, ARHGEF6, ARHGEF7, ARL15, ARL6IP5, ARSJ, ART4, ATG4A, ATOSA, ATP1B3, ATP6V1A, ATP8A1, ATP8B1, BACE2, BAZ2B, BBS2, BBS9, BDH2, BEX4, BICD1, BMP6, BMPR2, BMX, BNC1, BNC2, BRD10, BTG2, C1orf54, CACHD1, CACNA2D1, CADPS2, CALCRL, CALD1, CALHM5, CARD16, CARD6, CARD8, CASP12, CAVIN2, CCDC85A, CCL2, CCN2, CCNG1, CD109, CD164, CD200, CD34, CD36, CD59, CD63, CD9, CD93, CDC50A, CDH13, CDH2, CDH5, CDK17, CDK2AP1, CDKL5, CEMIP2, CFAP54, CFH, CFHR1, CFI, CGNL1, CHN2, CLEC14A, CLEC1A, CLU, CNTLN, COBLL1, COL4A1, COL4A2, COL5A2, CPPED1, CPQ, CSGALNACT1, CSRNP2, CTSB, CTSK, CTSO, CTTNBP2NL, CXCL10, CXCL11, CXCR4, CYFIP2, CYRIA, CYYR1, DAB2, DACH1, DAPK1, DCBLD1, DDR2, DDX17, DDX60L, DGKE, DIPK2A, DIPK2B, DIXDC1, DNAAF11, DNAJA4, DNAJB4, DNAJC13, DNAJC18, DOCK1, DOCK10, DOCK4, DOP1A, DPYSL3, DRAM1, DYNC1LI2, DYNLT5, DZIP1, ECE1, EDN1, EFEMP1, ELAPOR2, ELMO1, ELOVL4, EMCN, EML1, ENG, ENTPD1, EOGT, EPAS1, EPB41L3, EPB41L4A, EPHA4, ERC2, ERG, ERMP1, ERV3-1, ESAM, ESM1, EXOC6, F2R, F2RL2, FABP4, FAM124B, FAM171B, FAM174B, FAR2, FAT4, FBN1, FBN2, FCHSD2, FEZ1, FGD4, FGF16, FGF5, FILIP1L, FKBP10, FLI1, FLT1, FN1, FNBP1L, FOCAD, FOXO1, FRMD4A, FRMD4B, FSTL1, FYN, FZD4, GAB1, GABARAPL2, GABBR2, GALNT1, GASK1B, GBP2, GIMAP2, GIMAP4, GIMAP6, GIMAP7, GIMAP8, GIPC2, GJA1, GJC1, GLCE, GLG1, GLIPR1, GMFG, GNA14, GNAQ, GNG11, GNPTAB, GNS, GPR137B, GRAMD1C, GRB14, GSK3B, GUCY1A2, H1-3, H4C5, HACD4, HCLS1, HDGFL3, HDX, HECW2, HGSNAT, HHEX, HHIP, HMBOX1, HMCN1, HOOK3, HTRA1, ICA1, ID3, IFI44, IFI44L, IFIH1, IFITM2, IFNAR2, IGF2BP3, IGFBP7, IL13RA1, IL18R1, IL33, IL33R, IL6ST, ITFG1, ITGA2, ITGA5, ITGAV, ITGB3, ITGB8, ITM2B, ITPR2, JAK1, JAK2, JAM3, JCAD, KCNAB1, KCNJ2, KCTD12, KDR, KIAA0040, KIAA0825, KIAA1549L, KIT, KITLG, KLF12, KLF7, KLHL13, KLHL6, KLHL9, L3MBTL3, LAMA4, LAMB1, LAMC1, LCA5, LDB2, LIPG, LOX, LPAR6, LPCAT2, LRCH2, LRIG3, LRRC8B, LRRC8C, LRRFIP1, LTBP1, LUZP1, LXN, LY96, LYVE1, MACF1, MAGED2, MAML3, MAN1A1, MANSC1, MAP2, MAPRE2, MAST4, MBD5, MDM2, MEDAG, MEF2C, MEGF8, MEIS1, MEIS2, MGAT4A, MGP, MGST2, MGST3, MIPOL1, MLIP, MLLT11, MMP1, MMP10, MMP16, MMP2, MMRN1, MPDZ, MPZL2, MPZL3, MRAP2, MSN, MTAP, MTRES1, MTSS1, MTUS1, MX1, MYCT1, MYEF2, MYH10, MYL12A, MYL6, MYO1D, MYO1E, MYO5A, MYO6, NAALADL2, NCOA7, NECAP2, NEGR1, NETO2, NFAT5, NFIB, NHSL1, NHSL2, NID1, NID2, NIPSNAP3A, NLGN1, NMRK1, NOL4L, NOX4, NRCAM, NREP, NRG1, NRIP3, NRP2, NSMCE2, NTAN1, NTN4, NUAK1, OAS2, OS9, OSTF1, P4HA3, PALMD, PAM, PAPSS1, PAPSS2, PARD3B, PARP14, PARP15, PARP9, PCDH17, PCMTD1, PDCD1LG2, PDE3A, PDE4B, PDE7B, PDGFD, PEAK1, PECAM1, PELI1, PFN2, PGAP1, PGM2L1, PHACTR2, PHEX, PIEZO2, PIK3C2A, PIK3R1, PIK3R3, PKHD1L1, PKIA, PLA2G4A, PLA2G4C, PLA2R1, PLCB1, PLCL1, PLD1, PLEKHA1, PLEKHG1, PLOD2, PLS3, PLSCR4, PNP, POFUT4, POGLUT2, PON2, POPDC1, POSTN, PRCP, PRDM1, PREX2, PRKACB, PRKAR2B, PRKCH, PRKD1, PROS1, PRRG1, PRSS23, PRUNE2, PRXL2A, PSTPIP2, PTCHD4, PTGFRN, PTGR1, PTGS2, PTPRB, PTPRD, PTPRE, PTPRK, PTX3, PUS10, PXDN, QKI, QPCT, RAB13, RAB30, RAB3B, RALA, RALB, RALGAPA2, RANBP6, RAPGEF4, RAPGEF5, RARB, RASGRF2, RASGRP3, RASSF2, RASSF8, RECK, RESF1, RFTN2, RGCC, RGL1, RGS2, RGS4, RGS5, RGS7BP, RHOBTB1, RHOJ, RIC1, RIMKLB, RIN2, RNASE1, RNF144B, RNF152, RNF180, ROBO1, ROBO4, RORA, RPS27L, RPS6KA2, RRM2B, S1PR1, SAMD9L, SARAF, SASH1, SCARB2, SEC14L1, SEL1L3, SELE, SELL, SEMA3D, SERPINE2, SESN1, SESN3, SESTD1, SGIP1, SGK1, SH3BGRL, SH3BGRL2, SH3BP5, SH3D19, SHROOM4, SKIL, SLC12A2, SLC16A1, SLC16A6, SLC1A1, SLC38A2, SLC40A1, SLC44A5, SLC9B2, SLFN11, SLIT2, SMAD1, SNAP23, SNAPC3, SNCA, SNRK, SNTB2, SORBS2, SP100, SP110, SPARC, SPAST, SPATA18, SPATA6, SPATS2, SPOCK1, SRD5A3, SRGN, SRPX, SRPX2, SSH2, ST6GAL1, ST6GALNAC3, ST8SIA4, STAU2, STEAP1B, STOM, STX12, SULF2, SULT1B1, SULT1C4, SWAP70, SYT1, SYT11, SYT14, TACC1, TANC1, TBC1D5, TBCK, TCF4, TCIM, TEK, TENM3, TFEC, TFPI, TGFB1, TGFBR2, THBS1, THSD7A, TIA1, TIGAR, TLE4, TLL1, TLR4, TM2D2, TM4SF1, TM4SF18, TM6SF1, TMEM200A, TMEM217, TMEM47, TMEM59, TMLHE, TNFSF10, TNFSF15, TNFSF4, TNIK, TOX, TP53INP1, TPM1, TPM2, TRIM22, TRIM5, TSPAN12, TSPAN13, TSPAN15, TSPAN18, TSPAN6, TUBA1A, UACA, UCHL1, UHRF2, UTRN, UVRAG, VAV3, VEPH1, VGLL3, VIM, VPS13C, VPS35L, VPS39, VPS41, VWA5A, VWF, WASF3, WASHC5, WLS, WSB1, WWTR1, YAE1, YPEL2, ZDHHC13, ZDHHC21, ZFPM2, ZMAT1, ZMAT3, ZNF117, ZNF287, ZNF300, ZNF436, ZNF521, ZNF597, ZNF618

Column: oncotarget-09-36110-s002.xlsx-DEG_DOWN-Unnamed_1
Caption: cells compared to the control cells. We obtained 731 upregulated and 577 downregulated DEGs (**Supplementary Table 1**)
Genes (464): AATF, ACSL1, ACSL5, ADGRA3, ADGRE5, ADGRF1, ADORA2B, AJUBA, ALG8, ANAPC10, ANLN, ANOS1, ANP32B, AOX1, ASNS, ASPM, ATAD2, ATIC, ATP1B1, ATP2B1, ATP6V0A4, AURKA, BAG2, BAIAP2L1, BICC1, BIRC3, BLM, BMPR1A, BRCA1, BRCA2, BRIP1, BUB1, BUB1B, C11orf24, C12orf75, C1GALT1, C3, C4orf46, C5orf34, C6orf52, CARMIL1, CCDC138, CCDC15, CCDC59, CCNA2, CCNB1, CCNB2, CCNE2, CCT5, CD58, CDC25A, CDC6, CDC7, CDCA2, CDCA7, CDCA7L, CDCP1, CDKN3, CENPF, CENPI, CENPK, CENPN, CENPQ, CENPU, CEP128, CEP152, CEP55, CFAP97, CGAS, CHAF1B, CHML, CIP2A, CKAP2, CKAP2L, CKAP5, CKS1B, CLDN12, CLGN, CLIC6, CLMP, CLSPN, CMSS1, CNOT10, CPAP, CTNNAL1, CYP1B1, CYP4V2, DARS1, DCLRE1A, DCLRE1B, DDX10, DDX21, DDX27, DENND1B, DEPDC1, DEPDC1B, DHFR, DIAPH3, DIPK1A, DLAT, DLGAP5, DNA2, DNAH14, DNMT1, DNTTIP2, DOCK11, DSG2, DSN1, DSP, DTL, E2F7, EGFR, EHF, ELOVL6, ENPP1, EPCAM, EPS8, ERCC6L, EREG, ERRFI1, ERVMER34-1, ESCO2, EVI2A, EVI2B, EXO1, EXOSC2, EXOSC3, EXOSC9, EXPH5, EYA4, EZH2, FAM111B, FAM169A, FANCB, FANCD2, FANCI, FAT1, FBL, FBXO45, FERMT1, FKBP5, FMN1, FOXM1, FZD7, G0S2, GALNT13, GALNT3, GALNT5, GCNT1, GCNT2, GEMIN5, GFPT2, GINS1, GLO1, GMNN, GPD2, GPN3, GPSM2, GTF2H3, H1-2, H1-4, H2BC12, HAUS6, HDDC2, HELLS, HERC5, HJURP, HLA-DMA, HLA-DPA1, HLA-DPB1, HMGB2, HOMER1, HPRT1, HS3ST3B1, HSPA4L, HSPA9, HYLS1, IARS1, IDH3A, IFIT2, IFT25, INPP4B, INTS7, ITGA3, JARID2, KCNQ5, KCTD20, KIF11, KIF14, KIF15, KIF18A, KIF20A, KIF20B, KIF23, KIF27, KIF4A, KLHL15, KLHL8, KNL1, KNTC1, LAMC2, LAPTM4B, LAYN, LCP1, LDLR, LIN54, LIN9, LMLN, LMNB1, LMO7, LNPK, LPAR1, LRR1, LYAR, MAD2L1, MAP9, MASTL, MCM10, MCM3, MCM6, MCM7, MCM8, MCUR1, MEA1, MELK, MFSD6, MGME1, MICA, MIMS1, MIS18A, MKI67, MLH1, MMS22L, MND1, MNS1, MOCOS, MORC4, MPHOSPH9, MRPS10, MT1A, MT1E, MT1G, MT1M, MT1X, MT2A, MTBP, MTDH, MTFR2, MTHFD1, MTIF2, MTO1, MTRR, MTX3, MYBL1, NASP, NCAPD2, NCAPD3, NCAPG, NCAPG2, NCAPH, NCEH1, NDC1, NDC80, NDUFAF2, NEIL3, NEMP1, NFXL1, NOL7, NOLC1, NOP14, NOP58, NSRP1, NT5DC3, NTAQ1, NUF2, NUP153, NUP155, NUP160, NUP205, NUP35, NUP88, NUSAP1, OARD1, OGFRL1, OSMR, PAG1, PAICS, PAK1IP1, PARPBP, PAXIP1, PBK, PCGF6, PCLAF, PCNX4, PDGFC, PLAC8, PLK4, PLP2, PLS1, PM20D2, PMPCB, POLA1, POLE2, POLQ, POLR1B, POLR1E, PPARG, PPAT, PPIL1, PRC1, PRDM5, PRIM1, PRKAA2, PRMT3, PRMT5, PRNP, PRPF4, PRPS2, PRR11, PSAT1, PSME3, PSMG1, PTER, PTGR2, PTPN2, PTPN3, PTTG1, PUM3, PYGL, PYGO1, QNG1, RAB27B, RACGAP1, RAD18, RAD51AP1, RBBP7, RBBP8, RBL1, RBPJ, REPS2, RFC3, RFC4, RFWD3, RGS10, RHEB, RIOK1, RIOX2, RNASEH2B, RNF138, ROR1, RPL7L1, RRAGD, RRM1, RUNX2, SATB2, SCML1, SCML2, SDR42E1, SEH1L, SELENOI, SEMA3C, SERPINA1, SERTAD2, SFMBT1, SFT2D1, SGO1, SGO2, SH2D4A, SHCBP1, SKA3, SLC19A2, SLC1A3, SLC20A1, SLC22A15, SLC22A3, SLC2A1, SLC39A8, SLC5A3, SLC7A5, SLC9A7, SLF1, SMC1A, SMC3, SNAPC1, SNX24, SOAT1, SPAG1, SPAG5, SPC25, SPDL1, SPTLC3, SRPK1, STAMBPL1, STC1, STIL, STK26, STK33, STK4, STRADB, STRIP2, SUPT3H, SYDE2, TAF1A, TAF4B, TAF5L, TANC2, TARS1, TBC1D31, TFAM, TFRC, TGFA, THAP6, TICRR, TIMM9, TMEM14B, TMEM209, TMEM38B, TMEM97, TOM1L1, TOMM34, TOP1, TOP2A, TPH1, TPX2, TRIP13, TRMT6, TSEN15, TSR1, TTC39C, TUSC3, TXLNG, TXNIP, TYMS, UBE2C, UBE2T, UCP2, UGT8, USP1, UTP4, VEGFA, VRK1, WDHD1, WDR12, WDR3, WDR5, WDR76, WNK3, XKR9, XPO5, XRCC2, XRCC4, YAP1, ZFAND1, ZGRF1, ZNF239, ZNF473, ZNF485, ZNF506, ZNF558, ZNF655, ZNF682, ZNF724, ZNF90, ZPR1

Column: oncotarget-09-36110.nxml--Symbol
Caption: corresponding to the stepwise sequence of events, from metastasis initiation to metastatic virulence functions [3**2**]  DEG known to be associated with metastatic progression (top) and glycocalyx degradation (bottom) in transmigrated MDA-MB-231 cancer cellsMetastasis progressionPECAM-1SPARCMGPLAMA4PTGS2MMP-1LOXEGFRBRCA1BRCA2Glycocalyx degradationMMP-2MMP-10MMP-16ADAM23ADAMTS1ADAMTS6
Genes (15): ADAM23, ADAMTS1, ADAMTS6, BRCA1, BRCA2, EGFR, LAMA4, LOX, MGP, MMP10, MMP16, MMP2, PECAM1, PTGS2, SPARC
